Paper: PMC13656518
Source: Rummagene, which extracts columns of genes from supplementary tables. Genes are given as human symbols even where the study used another organism, and not in the table's order.

Column: v1.xml-Table_3-Genotype; v1.xml-Table_4-Genotypes; v1.xml-Table_6-Genotypes
Genes (6): BAG6, C6orf47, CLIC1, GPANK1, MSH5, PRB3
